Paper: PMC3870985
Gene lists read by software from the paper's tables and supplementary files (Rummagene). Names were converted to human gene symbols, whatever the organism studied; row order is not kept.

Column: 1471-2164-14-740-S5.xlsx-Data-Gene_Name
Caption: by PCR before preparing cDNA, labeling and hybridizing to a NimbleGen human gene expression 12x13**5**  Additional file 5Excel file listing genes that consistently change expression by >2-fold in BAZ1B -/- cells. File contains tabs for all data combined, as well as gene expression for each chromosome individually  Click here for file
Genes (438): KCTD14 LEMD1 CELSR3 SLC2A13 ZNF485 PBX4 PCDHA3 DLG3 SPN LRRC2 H4C1 MAP6 CALHM2 PTPRB GOLGA7B ITGB8 SRGAP3 RTP4 NTNG2 APBB1 NPY1R OSCAR RTN1 NDST4 SLC16A14 OR2T5 GPR63 BMP3 SLC44A3 IGSF3 OR51E2 SLCO1B3 CCDC13 PCDHA9 MBP HEPH CRYAB ZIC4 WT1 SIGIRR ELOVL7 SMAD9 TNFSF18 ENTREP1 FPR3 C10orf62 OCLN PCDHB7 SLCO1B1 PLXDC1 KLHDC9 DDIT4 MT1F SKAP2 EXO5 OR2T12 XKR3 E2F8 CCDC102B LRIG1 CDH3 MIA SAMD10 CADM1 SLAMF1 PCDHA8 KLRC4 HLF SEPTIN6 BCAN OR2T8 CYP11A1 TRIM47 PCDHB10 ACSL5 CDHR2 PGA5 ERMN HOGA1 UNC5C IFT74 SLC16A6 SAMD9 ABCD2 NEK3 ST6GALNAC5 DLX6 PCDHGC5 ZP1 ALDH1L1 NUDT11 HOXB9 FPR2 CD180 IGFBP1 SLC1A1 SIRPD IL36R CFAP91 TSPOAP1 B3GNT7 GPR146 CFB PGPEP1 CLIC2 ACVRL1 APOC1 MAL2 RGS11 FAM110D RARRES2 MMP15 RIMS3 KLRC3 MRAP2 SHISA2 TG SLCO1B3-SLCO1B7 VIT RASSF6 MED12L PALM PADI1 GGTLC1 RPS6KA6 FOXO1 WFDC10B ZNF625 TIMP4 SERPINA5 ELMO1 HHEX CYP4X1 OR2M2 ASB9 CD244 ALDH3A1 ITLN1 TPD52 FER1L6 KCNB1 PI16 AIF1L NCKAP5 NFATC2 PDK1 C10orf90 LUZP2 C3AR1 GRAP2 ZNF512 ABCB1 POU3F2 CFI SYNPO2 CACNB4 KCTD12 TNFRSF11B PTGER2 MERTK PTH1R FXYD1 MAOB TSPYL2 AQP2 OR2M4 CDK15 SORL1 GPM6A DLX4 SMO CASP10 ATRNL1 KLHL31 SORCS1 PAOX MEGF10 TNFSF10 FXYD7 BBOX1 CELF2 SP6 COL11A1 STAR SEMA4D OR2M5 LY96 CA4 TNFRSF9 SDK1 ABCC9 CAPG NPEPL1 PKIB WIPF1 SPATA4 ARHGAP9 STOM PAK5 CERS4 PTP4A3 LMO2 EPHB1 CTSZ NCKAP1L WIZ CCDC69 AOAH GP6 PHACTR1 CDIP1 IL22RA1 SERPINB1 ATP6V0D2 PRKN RCAN2 HOXC8 NES SNX10 USP43 TESPA1 SH2D1B PDE1A PLA2R1 OR2T6 DACH1 MFSD1 XG SULT1C2 IL27RA CHDH GRB7 PCDHGA5 NNMT FRMPD3 FOXS1 NPR3 FRG2 RBP1 FUT4 ID2 SMPDL3B SLC39A4 TSPAN19 TEX14 OR51B4 DEPP1 TNC VWA5A SCARF2 LAMA1 GGT1 PAPPA2 SYTL2 NBL1 IGFBP4 RPP25 DERL3 KCNE3 KLRC2 MSRB1 SIRPB1 ZNF486 ARL11 PKD1L2 OAS2 CNTN6 SMAD6 H3C3 LZTS1 CST4 ZNF253 GAL3ST4 TSPAN8 ZNF114 CAMK2N2 CHRNA1 CPM TMC8 FAM78B MACROD2 MSR1 CA9 CD163L1 DAPK2 CYSLTR1 SIRPG FRMD4B SLC2A14 KAZALD1 ZFAND4 KCNK15 SLCO1A2 DISP3 CD34 OR2M7 SLC2A3 IGSF10 NPL MUSK H1-1 SLAMF7 PCDHA2 MYRFL NDRG1 OR2T4 RAC2 PTER PRR5 P2RX7 FRAS1 PCDHA5 CD48 DENND2C DPP4 PCDHGB2 ESRRG PCDHGA9 MYOM3 SLC27A2 GGTLC2 JCAD SGSH ABCA12 OR2T33 DDO FYB1 MACROH2A2 ADAMTS16 ANO2 KLF13 KCNK3 GIMAP2 GREB1 ABCA13 P2RY6 SLCO4C1 ARPP21 SLC1A3 ITGAX ZYG11A EBI3 AK4 CCN4 CST1 CLCA2 OR2M3 DENND1C ZNF239 PRRG4 PFKFB2 GBGT1 LHFPL1 FGF13 FPR1 ARL10 CYP1A1 GSTM1 TAF9B IGSF9B PCDHA6 PCDHGA6 MPZ IL33 SLC44A4 KLRC1 PTPRH COA7 SLC2A5 FMOD NDRG4 LHX6 VEGFA DNAJC12 TNFRSF13B ANXA3 PDGFB BST2 CPEB1 ITGA10 CST2 TMC6 OAS1 ACE PCDHAC1 IL17RE OR4C46 SLC43A3 OR2T29 FAM89A DPYSL4 MSTN LOC102724197 KCNF1 REG4 RARRES1 HBE1 OR4K2 TGFA DIRAS1 FAM110B CNTN5 ADGRA2 CFAP46 ULBP3 ABCA8 CDCP1 C1S PLAAT4 IFNLR1 PLAT DCHS2 PLPPR5 PRSS33 DMKN ITGB4 OR14C36 PCDHA7 RASSF2 PPFIA4 CFHR1 CLMN CYP24A1 IAPP C4B IGFBP5 ST6GAL2 RAPGEF4 KDR TRO MYL1 CXXC4 KCNN2 SHROOM2 LTBP2 IL24 ADCK2 WDR49

Column: 1471-2164-14-740-S5.xlsx-Chr1-Gene_Name
Genes (62): ZYG11A SLAMF7 PLPPR5 OR2T33 OR2M7 RIMS3 AK4 MPZ CD48 LEMD1 IFNLR1 IL24 ITLN1 SLC44A3 NPL CFHR1 DENND2C PPFIA4 CD244 TNFRSF9 FMOD COA7 ESRRG OR2M5 DISP3 OR14C36 ITGA10 NBL1 TNFSF18 CYP4X1 CD34 SLAMF1 OR2M4 OR2T6 CLCA2 FAM89A OR2M2 SH2D1B BCAN SLC2A5 MYOM3 REG4 IGSF3 SMPDL3B IL22RA1 OR2T4 OR2T8 OR2T29 EXO5 OR2T5 NES GSTM1 PADI1 PAPPA2 COL11A1 FAM110D PFKFB2 KLHDC9 OR2M3 FAM78B OR2T12 ST6GALNAC5

Column: 1471-2164-14-740-S5.xlsx-Chr2-Gene_Name
Genes (30): NCKAP5 PLA2R1 CASP10 KCNK3 ERMN GREB1 SLC16A14 ST6GAL2 ABCA12 B3GNT7 WIPF1 DPP4 MYL1 RAPGEF4 MERTK ZNF512 VIT TGFA MSTN KCNF1 CAPG SULT1C2 ID2 PDE1A CACNB4 CHRNA1 IGFBP5 IL36R PDK1 CDK15

Column: 1471-2164-14-740-S5.xlsx-Chr3-Gene_Name
Genes (26): ALDH1L1 LRRC2 FRMD4B CDCP1 RTP4 ZIC4 CAMK2N2 WDR49 RBP1 LRIG1 CNTN6 TIMP4 MFSD1 PTH1R IL17RE ARPP21 CELSR3 SRGAP3 EPHB1 CCDC13 CHDH RARRES1 MED12L TNFSF10 CFAP91 IGSF10

Column: 1471-2164-14-740-S5.xlsx-Chr4-Gene_Name
Genes (15): SPATA4 GPM6A RASSF6 SYNPO2 FRG2 NPY1R CFI FRAS1 CXXC4 DCHS2 KDR UNC5C NDST4 BMP3 ANXA3

Column: 1471-2164-14-740-S5.xlsx-Chr5-Gene_Name
Genes (28): NPR3 PCDHA7 ARL10 CCDC69 PCDHGA5 PCDHA6 MEGF10 PCDHGA9 ADAMTS16 CD180 PCDHB10 PCDHA2 PCDHA8 SLC1A3 PCDHA5 PCDHA3 ELOVL7 CDHR2 PCDHAC1 PCDHGA6 SLCO4C1 OCLN KCNN2 FYB1 PCDHGB2 PCDHB7 PCDHGC5 PCDHA9

Column: 1471-2164-14-740-S5.xlsx-Chr6-Gene_Name
Genes (19): PKIB PHACTR1 MRAP2 RCAN2 ULBP3 KLHL31 SLC44A4 SERPINB1 VEGFA H3C3 PI16 GPR63 C4B DDO POU3F2 H1-1 CFB H4C1 PRKN

Column: 1471-2164-14-740-S5.xlsx-Chr7-Gene_Name
Genes (17): ELMO1 SNX10 AOAH ABCA13 GAL3ST4 SAMD9 SDK1 SMO DLX6 ITGB8 IGFBP1 ABCB1 SKAP2 GPR146 GIMAP2 ADCK2 RARRES2

Column: 1471-2164-14-740-S5.xlsx-Chr8-Gene_Name
Genes (17): LY96 TNFRSF11B FAM110B MSR1 PLAT TPD52 SLC39A4 MAL2 CCN4 ADGRA2 LZTS1 TG STAR ATP6V0D2 PTP4A3 NDRG1 FER1L6

Column: 1471-2164-14-740-S5.xlsx-Chr9-Gene_Name
Genes (13): IL33 SLC1A1 STOM GBGT1 NTNG2 ENTREP1 IFT74 TNC LHX6 CA9 AIF1L MUSK SEMA4D

Column: 1471-2164-14-740-S5.xlsx-Chr10-Gene_Name
Genes (23): MACROH2A2 ZNF485 KAZALD1 PTER ACSL5 PAOX JCAD ZFAND4 HHEX DPYSL4 GOLGA7B SORCS1 ZNF239 DEPP1 CFAP46 C10orf62 DNAJC12 CALHM2 C10orf90 CELF2 HOGA1 ATRNL1 DDIT4

Column: 1471-2164-14-740-S5.xlsx-Chr11-Gene_Name
Genes (29): ZP1 PLAAT4 IGSF9B VWA5A APBB1 SLC43A3 BBOX1 OR4C46 KCTD14 MAP6 FUT4 PGA5 PRRG4 SORL1 SYTL2 SIGIRR OR51E2 LUZP2 NNMT LMO2 P2RY6 CRYAB E2F8 CADM1 KCNE3 CNTN5 HBE1 OR51B4 WT1

Column: 1471-2164-14-740-S5.xlsx-Chr12-Gene_Name
Genes (32): C3AR1 TSPAN19 SLC2A3 MYRFL SLC2A13 KLRC2 ABCD2 SLCO1B3 SLCO1B1 C1S AQP2 KLRC4 CPM ABCC9 ANO2 ARHGAP9 SLC2A14 HOXC8 KLRC3 OAS1 SLCO1A2 P2RX7 OAS2 NCKAP1L CD163L1 TSPAN8 TESPA1 PTPRB KLRC1 IAPP SLCO1B3-SLCO1B7 ACVRL1

Column: 1471-2164-14-740-S5.xlsx-Chr13-Gene_Name
Genes (7): DACH1 NEK3 SHISA2 FOXO1 SMAD9 ARL11 KCTD12

Column: 1471-2164-14-740-S5.xlsx-Chr14-Gene_Name
Genes (6): LTBP2 SERPINA5 CLMN OR4K2 PTGER2 RTN1

Column: 1471-2164-14-740-S5.xlsx-Chr15-Gene_Name
Genes (8): RPP25 SMAD6 CPEB1 KLF13 CYP1A1 CYP11A1 DAPK2 SLC27A2

Column: 1471-2164-14-740-S5.xlsx-Chr16-Gene_Name
Genes (11): MT1F ITGAX PKD1L2 NDRG4 CDH3 PRSS33 SPN RGS11 MMP15 MSRB1 CDIP1

Column: 1471-2164-14-740-S5.xlsx-Chr17-Gene_Name
Genes (21): ACE TRIM47 USP43 PLXDC1 SGSH ABCA8 TNFRSF13B SLC16A6 TEX14 ALDH3A1 HLF GRB7 CA4 IGFBP4 TMC6 SP6 TSPOAP1 DLX4 HOXB9 TMC8 ITGB4

Column: 1471-2164-14-740-S5.xlsx-Chr19-Gene_Name
Genes (25): FPR1 BST2 APOC1 FXYD1 FPR2 MIA EBI3 ZNF114 DMKN IL27RA PBX4 ZNF625 OSCAR GP6 ZNF253 CERS4 DENND1C DIRAS1 FPR3 PGPEP1 PTPRH ZNF486 FXYD7 PALM WIZ

Column: 1471-2164-14-740-S5.xlsx-Chr20-Gene_Name
Genes (19): WFDC10B GGTLC1 SIRPG NFATC2 CST4 PAK5 KCNB1 SAMD10 MACROD2 RASSF2 NPEPL1 CST2 CST1 KCNK15 CYP24A1 SIRPB1 SIRPD CTSZ FOXS1

Column: 1471-2164-14-740-S5.xlsx-Chr22-Gene_Name
Genes (10): PDGFB LOC102724197 RAC2 XKR3 GGTLC2 PRR5 GRAP2 SCARF2 DERL3 GGT1

Column: 1471-2164-14-740-S5.xlsx-ChrX-Gene_Name
Genes (17): SHROOM2 TRO CLIC2 FRMPD3 CYSLTR1 SEPTIN6 FGF13 TSPYL2 LHFPL1 XG ASB9 HEPH RPS6KA6 NUDT11 DLG3 MAOB TAF9B

Column: 1471-2164-14-740-S6.xlsx-Sheet3-gene_name
Caption: are enriched for markers of constitutive heterochromatin, and that WSTF is involved in transcription [**6**]  Additional file 6Excel file listing genes that consistently change expression by >2-fold in BAZ1B +/- cells that are shared with BAZ1B -/- cells  Click here for file
Genes (63): NEK3 IGSF3 PCDHA5 CPEB1 CDCP1 XG JCAD PCDHA6 CD244 DMKN OR2T8 CFAP91 FRAS1 PDE1A CD48 ZFAND4 OR2M2 CELF2 PCDHA3 CDIP1 CALHM2 LAMA1 NUDT11 NPL SDK1 ITLN1 RPP25 CCDC69 SMO FAM78B CADM1 CPM PCDHA8 WIPF1 OR2M3 CYP24A1 PLPPR5 KLF13 CTSZ SEMA4D SAMD10 PLA2R1 PCDHAC1 SYTL2 ULBP3 SLC43A3 OR51E2 RCAN2 OR2T12 SRGAP3 SLAMF1 TNFSF18 MAP6 IFNLR1 OR2T33 DACH1 PCDHA9 SORL1 OR2M7 ZNF253 OR2M4 FUT4 COL11A1
